Paper: PMC12860642
Source: Rummagene, which extracts columns of genes from supplementary tables. Genes are given as human symbols even where the study used another organism, and not in the table's order.

Column: mmc1.pdf-0-0
Genes (20): MUC16, PIK3CA, MAP3K1, SYNE1, CDH1, TTN, GATA3, RUNX1, NCOR1, MUC17, TP53, NEB, HMCN1, ADGRV1, KMT2C, FLG, MAP2K4, RYR2, PTEN, USH2A
